Paper: PMC3570345
Gene lists read by software from the paper's tables and supplementary files (Rummagene). Names were converted to human gene symbols, whatever the organism studied; row order is not kept.

Column: 1475-2875-12-50-S2.xlsx-Sheet2-Clinical_Summary_of_Control_Cases_in_Immunohistochemical_Study_n_18
Caption: were also used. For the malaria patients, brain specimens were collected at autopsy within **2**  Additional file 2Clinical details of control cases in the immunohistochemical study  Click here for file
Genes (11): BBS9, C12orf57, C2, C3, C4A, C5, C6, C7, C9, PLAC8, SUPT20H
